Paper: PMC10127299
Source: Rummagene, which extracts columns of genes from supplementary tables. Genes are given as human symbols even where the study used another organism, and not in the table's order.

Column: 40850_2021_Article_70.nxml--Animals
Caption: Body morphometrics and maturity scale of Fluvitrygon signifer are shown in Table **1**  Body morphometrics and ovarian microscopic descriptions of Fluvitrygon signiferF1F2F3F4F5F6F7F8
Genes (6): ATP5PF F2 F3 F5 F7 F8
